Gene lists read by software from the paper's tables and supplementary files (Rummagene). Names were converted to human gene symbols, whatever the organism studied; row order is not kept.

Genes (11): CD36, EHF, IL17A, IL1A, IL1B, JUN, JUNB, RELA, STING1, TNF, TREM1
Column: ALR-15-135.nxml-TABLE_1-Upstream_regulator

Genes (9): BCL2A1, CCL20, CXCL3, CXCL5, IL17C, KRT4, MMP1, SPRR2A, SPRR2B
Column: ALR-15-135.nxml-TABLE_2-Gene

Genes (40): ACTBL2, AMTN, ANKRD1, ARL14, BCL2A1, CA8, CATSPERQ, CCL20, CXCL3, CXCL5, DLL4, DPP4, ESYT3, FGFR1, FREM1, H2AC7, IGDCC4, IL17C, IL33, IL36B, IL7R, L1CAM, LDB3, MAMDC2, MMP1, MMP10, MRGPRX3, NAV3, NRN1L, OXER1, PI3, PPBP, PRKD1, RAB3IL1, SERPINA3, SPRR2A, SPRR2B, SPRR2E, SPRR2F, STPG2
Column: ALR-15-135-s003.docx-3-Symbol

Genes (45): ADH7, AKR1B10, AKR1C1, AKR1C2, AKR1C3, ALDH3A1, AQP6, ASPG, C2orf66, CCDC3, CLDN17, COL21A1, CRNN, DZIP1L, EFR3B, FAIM2, FBXL22, FIBIN, GASK1A, GPLD1, HMCN1, KCNJ5, KLK14, KRT4, KRT78, LIMS3, LIPN, LTK, LY6G6C, MAL, MEF2B, NPIPA8, OCA2, OTOP3, PAQR5, PHACTR3, PNMA6A, PPP1R16B, RND2, SLC7A4, SPINK7, STATH, TGM3, TMEM225B, VWF
Column: ALR-15-135-s003.docx-4-Symbol

Paper: PMC11785152
